Source: Rummagene, which extracts columns of genes from supplementary tables. Genes are given as human symbols even where the study used another organism, and not in the table's order.

Genes (5): WHRN, FUT1, MITF, SERPINB1, SI
Column: biology-11-01596.nxml--Unnamed_0

Paper: PMC9687422
